Paper: PMC12238645 (part 1 of 2)
Source: Rummagene, which extracts columns of genes from supplementary tables. Genes are given as human symbols even where the study used another organism, and not in the table's order.

Column: 41467_2025_61551_MOESM1_ESM.pdf-11-Unnamed_4; 41467_2025_61551_MOESM4_ESM.xlsx-Supp_Table_1-EV_vs_WTOE_GSEA_Hallmark_Gene_Set
Genes (50): SIRPA RGS4 BMP2 CHST4 DAPK2 COCH NOS1 EDN2 ADAMTS1 MEF2C IL36R MMP1 TNFSF15 NDRG2 LRRC15 IL10 SELL CXCR4 LTB HEY1 PCSK9 C3AR1 GCKR TFCP2L1 IL32 CFH VIPR1 INHBB VNN1 MMP9 ITGB2 CCR7 PTGS2 ALDH3A1 EPHA5 SLAMF7 P2RX6 TNFRSF1B NDP CMKLR1 SERPINB2 GNG2 PCDH7 CD96 HLA-DRB1 HLA-DOA AGR2 NOD2 HAS2 GJB3

Column: 41467_2025_61551_MOESM1_ESM.pdf-14-Unnamed_0
Genes (41): APOE BICC1 CSNK1A1 CTNNB1 CSNK1G3 BAMBI CSNK1G2 CTDNEP1 CSNK1G1 CAPRIN2 CTNND2 CDK14 AXIN1 BCL9L ATP6AP2 AMFR CDH1 CCAR2 CTNNBIP1 APC2 AMER1 CYLD ASPM CCNYL1 CSNK1D CBY1 AXIN2 BTRC APC CAV1 CHD8 DAB2 CDH2 CCNY BMAL1 COL1A1 APP CCDC88C ANKRD6 ADGRA2 BCL9

Column: 41467_2025_61551_MOESM1_ESM.pdf-14-Unnamed_1
Genes (41): FGF10 GATA3 DLX5 GLI1 DAPK3 FOXO3 EXT1 DVL1 DVL3 DDX3X FGF9 FZD2 DKK2 FGFR2 FRMD8 GID8 DKK3 G3BP1 DKK4 FZD8 FAM53B EDNRA FOXO1 FZD3 FOXD1 EGR1 FERMT1 DAB2IP EDA DVL2 FUZ FZD5 FZD1 FGFR3 FGF2 EMD FZD7 DIXDC1 EDNRB FZD6 EGFR

Column: 41467_2025_61551_MOESM1_ESM.pdf-14-Unnamed_2
Genes (41): GLI3 LEF1 LMX1A LRP6 GPC5 LATS1 GPRC5B GPC3 LRP4 LRP5 LYPD6 LGR4 MKS1 HHEX MESP1 KANK1 INVS MCC GSK3A JRK HDAC2 LRRK2 KPNA1 GSKIP JADE1 LGR5 LATS2 GSK3B LRRK1 LMBR1L GNAQ ISL1 LIMD1 IFT20 MAD2L2 ILK MDK HDAC1 KREMEN1 KLF4 LZTS2

Column: 41467_2025_61551_MOESM1_ESM.pdf-14-Canonical
Genes (41): NLE1 PYGO2 RUVBL2 PRDM15 RBMS3 NKD2 OTULIN RAB5A RNF146 RAPGEF1 RBPJ PIN1 PYGO1 RNF220 PRKN PPM1B PRICKLE1 RSPO2 NKX2-5 PLPP3 PPP2R3A NOTCH1 PTEN PORCN OTUD5 PPM1N MLLT3 PTPRO NRARP NDEL1 PTPRU RUVBL1 PSEN1 PFDN5 NFKB1 ROR2 RSPO1 NPHP4 PPM1A RECK NOG

Column: 41467_2025_61551_MOESM1_ESM.pdf-14-Unnamed_3
Genes (41): TBL1XR1 STK11 TCF7L1 SFRP5 TMEM9 SIAH2 SOX13 SULF2 TMEM64 SNAI2 SCEL SOX9 TMEM131L SMAD3 STK4 STK3 SRC TLE6 TLE3 TGFB1 SDHAF2 TNN TLE4 TBX18 TPBG SDC1 SFRP2 SEMA5A SOX4 SHISA3 TLE5 TLE2 SFRP1 TNKS SHISA6 THRA TLE1 NHERF1 SCYL2 TNKS2 TCF7L2

Column: 41467_2025_61551_MOESM1_ESM.pdf-14-Unnamed_4
Genes (31): WNT11 WLS TRPM4 ZNRF3 UBE2B WNT5B YAP1 UBR5 USP8 WNT8A WNT7B TTC21B VCP ZBED3 WWTR1 USP34 WNT7A USP47 WNK1 ZEB2 WNT10B XIAP WNT8B WNT4 WNK2 WNT5A WNT3A WNT2B WNT2 UBAC2 VPS35

Column: 41467_2025_61551_MOESM1_ESM.pdf-14-Non-Canonical
Genes (41): FZD6 SFRP5 TIAM1 ANKRD6 WNT7B FZD5 DVL2 RAC1 SFRP1 FZD3 VANGL2 MLLT3 RNF213 DVL1 DAB2 LRP6 ROR2 CSNK1D FZD7 CCDC88C FZD1 ABL1 MYOC CELSR3 WNT11 ZNRF3 GRHL3 WNT7A WNT4 ABL2 RYK DVL3 MKS1 CELSR1 GPC3 MED12 WNT5A FZD2 FZD8 SFRP2 RSPO1

Column: 41467_2025_61551_MOESM1_ESM.pdf-15-Unnamed_0
Genes (47): STK32A CDH18 SYNDIG1 PDE7B NOD2 FNDC4 PTGS2 IL1RN SEMA5A TNS4 SOBP PCDH7 DAPK2 BCHE ACOXL NTN4 BMP2 EPHA5 IL36R COCH PELI2 ADAMTS14 RASD1 NALF1 HLA-DPA1 RNF144A SHISA3 GRAMD1B ZC3H11B NYNRIN SPOCK3 HLA-DRB1 NOS1 TNFRSF1B CMKLR1 ZNF727 SLC28A3 SLAMF7 ADAMTS1 PIK3AP1 EPHA10 ZNF804A RAB37 MMP1 CD96 CHRM3 ADORA1

Column: 41467_2025_61551_MOESM4_ESM.xlsx-Fig_3B-TOP_LEFT; 41467_2025_61551_MOESM4_ESM.xlsx-Fig_3B-TOP_RIGHT; 41467_2025_61551_MOESM4_ESM.xlsx-Fig_3B-BOTTOM_LEFT; 41467_2025_61551_MOESM4_ESM.xlsx-Fig_3B-BOTTOM_RIGHT; 41467_2025_61551_MOESM4_ESM.xlsx-Fig_4D-Unnamed_0; and 5 more
Genes (6): DDX3X SOX4 PTEN CD96 BMP2 COL1A1

Column: 41467_2025_61551_MOESM4_ESM.xlsx-Supp_Fig_3D_Top-Downstream_Gene
Genes (90): ALG13 OLFM3 RGS21 PTF1A DCAF12L1 SLC5A1 CRYBA1 CEP170B TBX19 METAP2 ATXN7L1 CYBRD1 ABCA4 ATP6V0E1 SLIT3 NUDT3 ZNF490 FCRL2 ACTR2 TSKS SPP1 RPE65 TRIM61 SLC13A2 ATP11C CYP4F8 VAMP4 FAM181B MOG RNF169 EFNB1 MYSM1 C14orf39 SEC23B MTX2 PTBP2 PRRC1 HIBADH ZNF624 ETV3L RAP1B ZNF677 ST6GAL1 GOLGA6L9 THOC2 DVL3 XAGE3 ARFGAP3 HTR3D DACH2 SNX12 MAN2B1 CALHM6 BLTP3B SLC35F5 SAFB2 VAV3 GHSR IL12RB1 ST3GAL1 COX7B2 FCRLA MED9 TMEM86A PAGE1 LGSN CFAP36 PUS7L COMMD4 CRADD WWP2 PPIAL4D THEM4 SF3B1 RECK EPC1 PTAFR ZNF704 HLA-E MAP1LC3C DDB2 KCTD7 PROKR2 HLA-DRB1 ZNF680 SNRPC RPS20 NAGLU RABL2B ZNF823

Column: 41467_2025_61551_MOESM4_ESM.xlsx-Supp_Fig_3D_Top-Intersecting_Genes
Genes (1899): RNF40 CMTM6 SLC25A6 SNRPC PCLAF ADSL EIF4H SART1 ACTR2 EBNA1BP2 AHCY AP2M1 ARHGDIB DGKI SF3A3 PTPN3 CDC37 ATRX CD59 MCM2 CCT2 ISCU PYCR2 CFAP298 EIF5 YIPF5 IPO11 HLA-DRA TRIM27 DAXX CDIP1 CAGE1 PTMA GLUD2 OS9 SLC38A2 EIF4G2 MPC2 RSF1 AP3D1 HNRNPR ANKRD13A RAB7A ATF6B SF1 CLTA POLD2 SLC2A3 RAB5C CDK16 COTL1 SLBP ELL2 PDS5A BRD2 SLC39A1 PEX19 FBXW5 FMR1 VTI1A PRCC ODC1 TMEM131 TIA1 STOML2 ADI1 STX3 UQCRHL CD164 DLD PPIB ATP6V0C ALDH9A1 ENSA DSE APOO KIF20A TNPO2 COMMD4 ARHGDIA RPL6 PTPN1 YY1 TMED10 FBRS SPART PEA15 TM9SF1 YY1AP1 UHRF1 PTPN11 DCTD FLOT1 CTDSP2 NAA50 BLTP2 CRK UFM1 TAB2 SUB1 RPS9 MDN1 DAD1 CUL4B OXLD1 EEF1D SUMO1 CDIPT SPTBN1 STT3B UBAC2 RPL11 AFF1 TMED4 PTPN7 YLPM1 MB TOR3A PRKAR1B SET MRPL4 IER3IP1 PAICS ARL5A HNRNPH3 OTUD5 PRPF8 ALDOA ZNF281 SRP19 STAT1 UQCRFS1 ABHD2 CNN2 DEK PDPK1 IFITM2 LRRK2 DPY19L1 FAM53C RIPOR2 RSRC2 IRF4 SELPLG DUS1L PFN1 CD46 CDKN2A HTATSF1 SEC11C PHC2 RPL37A SPARC CHCHD2 MYC MRPL41 TMEM106C SH2D2A CLTC TP53BP2 PICALM SREBF1 TSPAN9 COPS8 PPP4R3A UGCG SKP1 SLC39A6 COX7B CPSF7 ATP5PB GZMB TRAFD1 PLPP3 YIPF3 HMGN3 DBI NUFIP2 EIF5AL1 RPL30 ENTPD6 UQCR11 PIGS HNRNPU EZR ADRM1 RSU1 ZNF292 MRPS21 PUM2 NAP1L1 LBR ID3 SAT1 MCM3 FSCN1 RPN2 RNF6 OGA ERP29 SMARCC1 HSPA13 PSMD5 CALR TBCA ITGAV PRR11 MAP7D1 RNF10 SDC4 SNX3 UBE2Q1 DAG1 RPL34 PRPS1 TMEM150C IL6ST MYH7 PFKFB3 PRKDC COX7A2L BIRC3 SOD1 G3BP2 PCNA FASTK ARL14EPL TMEM14B GSS COX7C SNU13 ETF1 CD74 POLR1F RBM38 LAMP1 HLA-DPB1 IRS4 ACTB BCAP31 ITM2B TOMM40 BCS1L PSME1 PIP4K2B SCARB2 NUP210 IL32 PGRMC2 CHD1L PSMB10 CD2BP2 IARS1 MLF2 ADH5 ATP5F1A VDAC2 MMP1 TNS3 RACK1 IGH RSL1D1 MDH2 UCP2 AP1S1 CAP1 TMCO1 PABPC4 GADD45A EWSR1 TRAM1 RPL4 ATP1B3 PTEN DYNLT1 SCAF8 SNX6 SFT2D1 RPS4X PRDX3 DVL3 PSMA6 TALDO1 PSMD7 RPRD1A AP1B1 PGD FLOT2 RPA2 TPGS2 CUL3 CHCHD3 VAT1 API5 SLC2A1 RPS23 NADK PSMD2 PSMB7 TIMM13 HDGF COX8A CAMK2G ATP6V1G1 FBXL3 HAUS6 SLC4A2 EIF6 OAT AK2 DPH3 WDR45B TAF15 STING1 GET3 CXCL13 ATP5IF1 NPIPB11 YTHDF2 SERPINA1 IER5 MAP1LC3B CARD8 OLA1 SSRP1 GGCT PABIR2 TP53 SIGMAR1 GTF2H5 RPL7 NDUFB11 USP36 EIF2S2 SNW1 SERPINB1 CKAP4 SLC25A39 E2F4 SELENOS CPE POLB IER2 EHD1 RFC3 DCPH1 ANKH RAB11FIP5 TARS1 STT3A GNAS EHBP1L1 SUMO2 PLIN2 BAZ1B SART3 RBM39 TRAF4 WDR77 ERO1A RAB35 PMAIP1 ETNK1 HYOU1 NARS1 WRNIP1 IMMT RPL37 TRAF1 SDE2 RPL41 TNFAIP2 COX6B1 SND1 TUBB LLPH MAD2L1 HGS GART NUDCD3 CHMP4B POLR2D ARMC1 KBTBD2 FDPS MYL12A CLIC4 WDR73 BCLAF1 ARFIP2 HMGB2 ETV3 ITGB1 BPNT2 SF3A1 DNAJA2 CBX6 PGK1 ZYG11B PPP3CA UBQLN4 HLA-F UBA52 RPL23 ALK TM9SF3 ZMYM4 SNRPD2 VMA21 ARPC2 MKI67 DCTN1 ERG28 KRT18 PPAT DDX23 SPTLC1 ZEB2 SMARCD2 CLVS1 FLNA MYL12B PCBP1 NME4 CAPZB TSPAN3 SNRNP70 CNPY2 PRPF19 HEY1 SSR2 TJP2 SAMD1 STOM VPS25 OGT YIF1A KIF2C MRPL38 PCDH11Y PSMC3 CCT4 AURKAIP1 CDC20 NDUFS6 IP6K1 RPLP0 YME1L1 GOLGA3 RPS24 ZNF638 ASPM UBE2J2 GLG1 SAPCD2 GPSM3 FKRP HNRNPC ARL6IP5 BTG1 CPT1A STIP1 TRIM33 BLCAP GJA1 KIAA0930 ARF3 MRPL50 EDF1 RBMX TSC22D3 CSE1L CHMP1A TAF2 PTPN9 GABARAP ADD3 SLC39A9 RALY PHF5A PPM1H SYPL1 NDUFA11 ARPC3 OSER1 SOX12 IMPDH1 PES1 CLEC2L IGFBP4 CBLL1 CLPTM1 LDHA HSD17B10 ANP32E GCDH TMEM181 DYNLRB1 POLR2K SLC25A3 MPC1 CGGBP1 WIPF1 NTRK1 RPS4Y1 PRF1 RBM22 RNGTT DFFA PMM2 NAALADL2 XRCC6 RAN SRSF1 ATG4B HYCC2 LETMD1 SLC1A5 WDR1 FEN1 GSPT1 PRDX6 TUBA1A YWHAE CDC34 COX7A2 RAB11A TCF3 MID1IP1 HIPK1 UBN1 STK4 DCAF11 IL17F STK17B RCN1 IFNGR1 RSRP1 LARP4B EIF3C ELOF1 SNRNP200 EIF3B MAF1 DCAF12 AP3M1 CNBP SSR1 PTPRG PELP1 MORF4L2 SYNCRIP PTTG1IP NMRAL1 TXN CITED2 SNRPD3 AHSA1 ABLIM1 TMEM59 COASY CNPY3-GNMT CCAR2 ALDOC ACTG1 RAB11B KMT2C PYCR1 TOMM5 RNF19A SSR4 SRCAP EMC10 REPIN1 ELOC RAB27A SQSTM1 CCNL1 BANF1 SLC25A5 TMED5 HCK TCEAL4 PPP1R12B NDUFV1 ALDH1B1 DDOST RBM25 NSUN5 NDUFA6 CLIC1 UBQLN1 MESD LTAP1 CCDC14 GNB1 NSFL1C PATL1 CFTR NAP1L4 PABPC1 RRP1B PNP DCAF6 POLR2G PSMB3 VEGFA SEC63 PHB2 PRDX1 SKA2 H1-2 TAOK3 SS18 MPI NDUFS3 CNOT6 IFI16 ZDHHC5 ARB2A EIF1 COL3A1 CORIN ZNF644 E2F1 SMOC1 CHD2 MACF1 SLC16A1 AAMP POGK HNRNPM PDIA3 ATP2B1 PSMD6 ANAPC13 CAPG CTSZ CREBZF ABRACL BNIP3L GRHPR CCT7 IKZF1 METTL26 KRCC1 KPNB1 ALYREF ZNF141 BRCA1 CYCS GAS1 TRAPPC3 RHEB CAPRIN1 GTPBP3 PLK1 TM9SF2 GSTP1 ABHD17A CKS2 NUP58 TRIM8 ZDHHC3 RBFOX2 STAU1 RRM1 RNASEH1 LMNA HSPA5 PTGES3 ATL2 COX5B TUBB2B ORC6 TACO1 TIMM23 AKAP13 CD81 MAN2A2 MLEC UBC PPIF KBTBD11 UCHL5 UBE2I IVNS1ABP RCC2 ZFP36L2 PPP3CB POP7 RANBP6 ARID1A YWHAQ RBMS1 GRB14 PSMA7 ILF3 LGALS1 DHCR7 VPS72 TNKS2 CCT5 ANXA5 MEPCE BZW1 ZNF503 RNH1 STK24 SUMO3 NDUFS5 PCED1A POM121 SFPQ EIF3I SEC11A CBX1 SERTAD2 CNOT7 PRR13 RDX RPN1 RAB14 MGST2 GUK1 BAG5 TACC1 PODXL SNRPB HNRNPUL1 COPS6 ADIPOR2 ASF1B CAVIN1 ABCC1 UBXN1 SV2C GTPBP4 FRAS1 ARID5A CLCN7 ARPC5L CMTM7 HINT1 WDR47 FTH1 SEC16A HMGA1 CSGALNACT2 MAP4 TDP2 RPL14 HMGB1 SERINC1 MGAT1 PLEKHA7 OAZ2 TMEM14C ARHGAP5 BAIAP2L1 AGO2 POM121C TUG1 NASP CTSH PLIN3 LMNB1 TSC22D1 GADD45GIP1 PPP1CA MKRN1 IDS CORO1A BCL2L1 CPLANE1 UFC1 GIT1 SAR1A TNFSF10 DESI1 BBX KRTCAP2 CTSB ARPC5 NOLC1 SF3B1 IL1R1 CCNL2 TTC3 SRPK2 BCOR ACIN1 RHOA CPSF6 NFKB2 NAA20 VASP CSTB UBAP2L VPS29 NOP2 GOLPH3 PDAP1 NONO PSMD13 NFE2L1 YBX1 PSMA4 KARS1 BSG NEURL1B XPOT GTPBP2 CASP3 RPL13A NETO2 GGA2 MSL2 KLF13 MSRB1 PAIP2 SERP1 AMFR ARLN PSMB6 NGDN HLA-B LITAF CEPT1 P4HB METAP2 AP3S1 RETREG2 CACYBP TMEM167A DYNC1H1 EP300 SMC1A KHSRP CSNK1A1 PSMB4 STRAP SLC75A1 PGAM1 FIGNL1 SAFB ATP6V0B FAM120AOS UBE2O SRSF6 GPC3 SAE1 SCAND1 CAB39 HMGN5 INTS10 JTB RRP7A EDEM1 CYTH1 LRPPRC KCNAB2 TMSB4X KDM2A RAP1A TCF4 HNRNPH1 SRSF4 PRPF6 TXLNA EIF4A3 TPM3 ECE1 DCTPP1 DYNLL1 TIFA RBM23 COPB1 CLDND1 MZT2B ZC3H7A RPL29 OSBPL9 SLC29A1 SEC22B SARAF DCAF8 STK26 CD151 SUGP2 GAPDH MZT1 ST13 ANXA2 ENAH BCL3 PRRC2C RBM17 SERINC3 RMP64 TMEM65 PIM2 SEC23A COL6A3 VCP NELFE CHORDC1 PCNP GOT2 WAPL GLCCI1 FAM107B ZFP36L1 MYBL2 FDFT1 DDX6 PHB1 RPS15 EIF3H SMPD4 FKBP10 CANX TBC1D9B HLA-DMB CSF1R GANAB MAGI3 NOP53 NUDC ANXA7 NDUFB2 MAPKAP1 NUP98 HM13 USP7 NUP153 LGALS3 MRPL18 GOLM2 PTPRD PSMB5 CSMD1 MLLT1 AHCTF1 MRPL28 HDLBP MBP TCP1 CHST2 SERBP1 EEF1G PRDM1 MAVS ABHD14B COPA THAP12 RNF26 HNRNPD HLA-DPA1 SHKBP1 GLUL OPHN1 NOP58 CCNB1 RPS3 HMGXB3 DRC9 STK39 MAPK12 GLT8D2 MLH1 DDX17 LGALS3BP UBR7 MCM6 NCOA4 HIGD1A CTNNB1 TPM4 HLA-A RAB29 UQCRC1 CHLSN POGZ RASSF1 TPI1 ADIPOR1 RELA NDUFA13 RPS5 ATPAF1 GMFB TSLIG3B SF3B4 MRPL14 HLA-E ZCCHC3 KIDINS220 CEBPZ EPS15 ACTN4 FKBP4 TMBIM6 KATNA1 TARDBP TSPO PTBP1 SDHC RRBP1 TCEAL8 MRPL37 CYRIB FAM120A MRPL34 APEX1 GINS1 MGAT2 AMBRA1 RAP2C PIGK DPYSL2 HMGN1 BST2 H2AC25 NDUFB4 DNAJB1 MGLL BUB3 RBBP6 HSPA9 RHOB CLEC2D KHDRBS1 PSMA5 FKBP8 DSTN CKB MBD2 UBE2G1 RNF139 ANKRD10 FUBP1 TRIM28 AGPAT3 NKRF TMEM183A ECH1 TMED9 FUS ARCN1 PRKCSH NOMO2 RPL27 TM9SF4 DARS1 NSUN2 PNISR HSPA1B TOMM70 SDF4 UCHL1 CD99 B4GALT5 TIMM17B POTEF UBL3 NFE2L2 MTR OAZ1 SRGN OXA1L COPS7A SNX12 FGFRL1 POLR2E NIPSNAP2 ANKRD27 ANK2 HSPD1 ASIC2 HP1BP3 MSL1 RMND5A BECN1 STAT5B TFE3 UBE3A NBEAL1 POLR3K RECQL4 BROX SLC25A4 BATF3 ZC3H15 EIF3E EIF1AX RHOG SYNGR2 PA2G4 APP CDCA7 ACLY CYP51A1 HNRNPL PNN STIM1 CDC27 SMG1 EEF1A1 USP24 MCM7 FNDC3A SRI FERMT3 LSM3 TCEAL9 PRELID1 RPL38 SEPHS1 ZBTB18 TKT PRDX4 DCTN4 C6orf62 RHOC PARP1 LEPROTL1 SF3A2 DEPDC1 SSB GNG5 TIAL1 IRF2BP2 SLC12A8 RPL36AL PUM1 UTY COX4I1 PSMD12 TMX3 OXCT1 TYMS MIGA1 ATP1A1 ANXA8 PPP2R5E JPT1 KDSR IL1RAP ZC3H11A GRPEL1 DAZAP1 TOP2A XPO7 ATP5F1C PSMB1 PSMD8 AKR1A1 YWHAZ USP10 CTNNA1 CENPB TEX261 ELMO1 HSPA8 PSMA8 PHF10 CSNK2A1 FAM111A CDR2 MSN GLUD1 MKNK2 PSMC5 CHTOP DHX15 EIF4G1 PCDH11X ANKRD28 AP2S1 LSM12 IMP3 S100A6 TMEM230 DYNC1LI2 SEC14L1 HNRNPA3 LPXN MRPL10 LUC7L3 RPL31 ATP5MC3 PPP2R1A GOLGA8B SNX27 GPX1 XPO6 PTMS RPS19BP1 LAMP2 PSMC4 RBM3 SPEN RPS6 NAMPT ECSIT WIZ CYC1 RPL18 SURF4 TOB1 SAP18 UHRF2 CST3 CCDC3 IFITM3 LDB1 SNRPD1 ATXN2L TNFRSF1B DUSP1 THEM4 CDC42EP3 PIP5K1A DDX3X NSMF PPP4R3B SHARPIN VARS1 SP3 WDPCP BTF3 DNAJC7 LETM1 CYBC1 YTHDC1 JUNB DAPK1 H2AZ2 OIT3 GPI RPL19 TMOD3 MATR3 TMEM123 MRPS6 DTX3L HSPH1 MAZ SPARCL1 SRSF9 SMIM15 ILRUN SEC61G VPS28 RPL35 RPS11 RNF181 IFITM1 NKG7 ZNF768 KTN1 POTEI LRP10 ORMDL1 CPPED1 EPB41 CDCA4 TPM1 BABAM1 NUP50 EEF2 TMEM184B KDM5C NDRG3 RTL8A SLC25A36 HFM1 USF2 UNC5D S100A4 EIF3L SPN CLIP1 AP2B1 SSU72 CSRP1 ARGLU1 CCDC47 SGMS1 MRPL20 H3-3A BTBD1 NACA2 TYK2 MRPL52 CERS2 DMD APOE PLCG1 KHDC4 YWHAB POLR1B DDX39A GPAA1 FADS1 CASC3 CHMP2A RPL26 REEP4 ZNF207 MET PSMB2 HCFC1 MANBAL UBA3 MTHFD1L ELOVL5 ZIC2 RFX5 PRPF38B S100A10 SLC44A1 KPNA3 XBP1 TUBA1C ATP6V0E2 TUFM ZWINT ZKSCAN1 SMAD3 ERGIC3 IL2RA PTPRN2 RCAN1 SLC3A2 PON2 PUF60 ATP5F1D ASPH CTSC ATP5MJ NIBAN2 AIDA BRK1 FTSJ3 CYB5R3 MT2A ASCL1 TMED2 PSME2 HNRNPAB PTP4A2 MAPK3 NIPSNAP1 SRRM2 H3-5 NDUFB5 LAMTOR4 KPNA2 C11orf58 DNAH1 PRPF40A ARPC1B H2BC12 ANAPC7 UBQLN2 AP1G1 TTC7B DHX9 TMEM9 HSPA4L LAPTM4A CTSL CCSER1 HSP90B1 DIAPH1 TRAPPC5 TXNRD1 EIF3A TUBB6 TJP1 PSMA1 HMGXB4 CAPNS1 NSF ACP1 CLPTM1L ANKRD40 SMARCE1 CADM1 LDHB WDR90 SGTA NUCLEOLIN ERH MECOM HIPK2 CALM1 CHAF1A DAZAP2 RHOU TLE5 CCNI OSBP SF3B2 PPP2CA CCT8 ADISSP ADSS2 ELF2 FBL ATP6V1F SAFB2 RPL8 ZMAT2 ZYX PRSS23 ENO1 SOX4 ANP32B AMD1 TSLIG3A FURIN NACC1 ISCA1 HAX1 COA7 TXNIP RPS3A COX5A CHD4 CAPN15 SNX5 GPBP1 CHMP4A DPH2 NUCKS1 ZFC3H1 STMN1 UQCRH MYO1G VIM TRIR SLC43A3 MCM4 MRFAP1L1 ITGA3 NFKBIA ATP5F1B SBDS MMADHC MBD3 EIF3G GDE1 PTPA ZNRF1 PPP1CC PARK7 ELAVL1 INIP HNRNPA2B1 ANP32A SEC13 SLC71A2 C5orf15 ARL6IP4 GAREM1 YWHAH CD47 BCAS4 ROBO2 PCOLCE2 GBP2 LRRFIP2 VDAC3 SBNO2 TAGLN2 PITHD1 MRPL15 XRCC5 BAG3 PRRC2A ABCE1 NHP2 YBX3 KLHDC8A UHMK1 UBE2N TRIM26 TMEM163 ATIC HS3ST4 HDAC1 ARL4C NBPF10 RAD23A EPHA5 RBBP7 CD63 MBNL2 DDX21 ANKLE2 DDX24 TFRC TOMM20 PDXP MARCKS ZFR POLR2A GPM6A TXNDC12 LSM4 PSMD4 PDHB CLK1 KDELR1 DHFR TLE3 RPS16 LIMD2 MUL1 MAPK1IP1L PSME3IP1 HLA-C MRPL12 NACA HNRNPDL PSAP CDC25A CYBA ZRANB2 LRRC59 ATP6V0E1 GPX4 SLC15A4 HLA-DQB1 SENP7 EIF3D PRPF3 DERL1 DYRK1A CDC42 PNPLA2 SRSF7 TBPL2 CCT6A SACM1L MTA1 MAPK6 MAGED1 S100A11 SPAG5 FASN UQCRB CUTA CTSA ARL6IP1 NAA15 STEEP1 HLA-DRB5 MRPL51 RYBP ZNF286A TOB2 EIF2S3 OTUD1 DAP RPS19 LSM5 UBE2D3 PDIA6 CCND2 TPX2 CNIH1 PPIA MRPS23 APLP2 JUND LMAN2 POLA1 DDX5 C1GALT1C1 WDR26 KIZ RPS15A SF3B5 FNBP4 ATP5PO HNRNPF NDUFA5 GAB1 HMGCS1 H1-0 U2AF2 RBM42 LYAR PPA1 ATP5MC2 RFK RANGAP1 EIF4E NOB1 POLE3 MRPL24 NISCH RARA PRRC1 SCAMP2 ATXN1L PDIA4 MRPL3 WSB1 CREBBP ADAMTS1 KDELR2 BTBD2 FEM1A RPL24 ALDH18A1 MSI2 RANBP1 MRPS34 DACH2 PAN3 MBNL1 GRN SH3BGRL3 RCOR1 NDUFB10 POLR1D GTF2F1 UBE2H RHOT1 UBE2C NARF OCIAD1 RPS7 RHOT2 CIAO2A TRA2A ELOB NPM1 NAXD CENPF CIB1 ATP6V1E1 RTN4 COMMD2 EDARADD CDK5RAP3 GSR SKI HUWE1 AAGAB TMEM165 SF3B3 TRIP12 SRP68 WDR41 NDUFB8 UTS2B DNAJC8 RAB10 ABCF2 GSK3A PPM1G MRPS27 CLEC4F PPDPF KLF10 ATP2A2 NPIPB3 SMARCA4 LTV1 IFT46 RSL24D1 HLA-DMA SNRPN ACTL8 CRIP1 PGAP6 VDAC1 GRK2 CBX3 LSM2 MIB1 DUT C20orf204 TLN1 UBE2J1 IP6K2 RPS29 DCXR SERPINB6 ATG9A COPE TSPAN17 SH3GL1 SLC20A1 HSP90AA1 WDFY3 CA2 PECAM1 GRINA DNMT1 NAA25 PSENEN NUDT15 KLF6 TMEM250 DPP7 PCMT1 QTRT2 SOD2 UQCR10 CUL2 CALM2 NR2F6 YDJC BRD4 SLC35F1 NUTF2 ACTR3 EXOSC6 AURKA BAG6 PTTG1 NCOA5 THSD4 RAB6A ENTR1 SELENOW TXNL4A ARHGAP11A SMG7 MCM5 UBE2E3 MED13 MAPK1 ATP5PF PRMT2 SNRPF PPP6C MANF GTF2I TUBA1B GIGYF1 CCT3 CTSD PGRMC1 C9orf78 EIF4B MRPL57 HLA-DRB1 CFL2 HMGB3 NOP10 SETD5 MORF4L1 EIF2B1 OST4 IARS2 COL1A2 GLO1 BAP1 TOR1A LRG1 AK3 C19orf53 ATP1A2 EIF3M HNRNPA1L2 TRIP6 PPP1R14B TAF7 KDM3B ATF4 TPP1 YWHAG HLTF ALKBH5 H3-3B CSDE1 H2AZ1 TIMP2 VPS35 MYH9 SRRT SEMA6D LCP1 BMS1 AKIRIN2 GNAI2 ISG20L2 GIPC1 SMIM12 RPL22 CNN3 RPLP1 PPP1R9B PCBP2 CLU HSPA1A PMPCA MAP4K4 TMEM185B DKC1 TPT1 LYPLA1 ECT2 GNB2 RNF7 TUSC2 LSP1 ID1 RAC2 TFDP2 ITPK1 USB1 HEXIM1 GABARAPL2 PKIG XRCC2 COX6C RANBP2 QKI SP1 IRAK1 HPRT1 GPS2 IMP4 GTF3A CDC25B PRDX2 TAF11 ILF2 RPS14 LSM7 KAT2A SERPINH1 MAFB SLC7A5 COL1A1 COPS2 KCTD12 PGAP1 WARS1 UNC50 EIF3CL PSMD3 CLINT1 WDR89 GRSF1 SDC1 PSMA2 CDK4 GRB2 TOR1AIP2 SHMT2 PRMT1 DDB1 NFIL3 NCDN NCBP2 RGS14 OSTC CSNK1D C1QBP ATXN7L3B DNAJA1 XPO1 FAU SPOP TSEN15 RPS17 NDUFB7 TMPRSS3 POLDIP3 POLR2L TPK1 HIPK3 TMPO PKM HSPB1 CALD1 ARID4B CRABP2 CKAP5 SETD3 NDUFB9 CDK2AP1 EMD ZNF598 MTA2 CHD1 ADA TRA2B SLC25A23

Column: 41467_2025_61551_MOESM4_ESM.xlsx-Supp_Fig_3D_Top-Upstream_Gene
Genes (114): TP53BP2 NDP PPA2 MYOC ITLN1 EYA3 PANK3 FNDC3B NTNG1 HLA-C SLC35F3 FCRL3 HAPSTR1 DSE ADIPOQ BNIP2 MEPE RNF24 XAGE5 TFAP2B TRIM33 FMR1NB BECN2 PPM1H THEM5 TACSTD2 SFT2D2 HLA-DRB5 LRRC49 RABL2A PALM3 ATP6V0A1 PHB1 ABCC5 ARRDC2 HSPB8 ANKS1B OR2S2 CXCR4 BASP1 FANCL CPT1C SLC7A3 NT5M FREM1 SMIM29 PANX1 MYO18A EFCAB10 GCLM TINCR LRRC74A A4GALT ZNF287 FFAR3 GAGE1 C18orf63 ZNF385D STX11 SLC46A1 CYSLTR2 CYP4F22 KIF5B CCDC88A ENPP5 LOC105375012 HOXD1 PAX1 MCF2 EIF2B5 TBC1D28 RABL2B GOLGA6L10 MOGAT1 SERTM2 DCAF17 SLC35G1 ST6GALNAC3 RBX1 KLHL4 RAB1A GOLGA8A SOCS2 NAP1L2 ALDH3B2 FERMT1 PACSIN3 STARD8 UQCRHL GABBR1 ACR ZNF627 PDP1 CCSER2 GRIA3 CHM NOB1 L3MBTL4 LYN APELA ZNF665 RBBP9 FCGR2B RPL26L1 MSRB2 CDS2 MEGF10 PXN PIK3AP1 CHRDL2 ZBTB10 GOLGA6D SP8 FARS2

Column: 41467_2025_61551_MOESM4_ESM.xlsx-Supp_Fig_5A-ENSEMBL_GENE_ID
Genes (540): RBPMS2 FBLN7 GPR15 SLC16A4 COBL TUB PSD4 IL36R CD83 IL10 MYLK TBC1D8 HS3ST3B1 TLN2 OSBPL1A MYH10 TNK1 LPAR2 NBEAL2 PELI2 RARRES1 ASIC1 ADGRL2 GPAT2 NUP205 FMO3 TRIB1 HLA-DRB1 PEAR1 THBS1 EFR3B DUSP4 PCSK1N TNFRSF10D PLPP3 KIF21B GPR153 PROX1 NDRG1 EBF4 CACNA2D1 THSD7B SEMA5A SLC12A7 GATA2 RAB30 KITLG WFDC10B ASPH RNF128 PCDH7 ZNF804A ARHGDIB CD109 STOX2 ASB9 WDR72 SH3PXD2B HSD17B3 CNGA1 PAPPA MCOLN2 CD55 SEMA6D ANTXR2 LSR GLS ARHGAP30 ST6GALNAC5 TPK1 TRPV2 NR3C2 HMGB3 ITGB2 DGAT2 PLA2G4A SEMA3D CDS1 ARHGAP28 DAPK2 SLC44A5 PDE7B CFH ATP8B2 ATP6V0A4 PARM1 EBI3 RIMS2 AXIN2 ALDH2 TRIM29 OSBPL6 PCDH9 SNX10 EPHA10 SMAD6 RAP1GAP ADCY3 NCAM2 PAX9 INHBB VLDLR PECAM1 PARD6B MISP CTIF PRKAR1B MYOM2 ZNF175 ACTA2 CD63 SPRY1 BEND6 CST7 PRDM8 IRAK3 ARHGEF25 DSC2 TOGARAM2 GAS7 PLXNA4 TPI1 NR4A2 CDH18 AKR1C1 TLR4 MAP6 GRAMD1B ADAMTS1 CFLAR PCBD1 CPE ATP9B LRP1B TMEM37 FBXO27 HSPG2 TNFSF10 CHN2 PDGFD GAL EPCAM FADS2 PLXNA2 FURIN NHSL2 NOS1 NOD2 KAZN TRRAP GALNS EPHA5 MOCOS DNM1 GNAO1 SLC28A3 NUP160 LZTS1 CHRM3 TRIML2 MARK1 SLC29A4 BMP2 CELF2 STS MYH15 LPXN EFEMP1 FNDC4 RTKN SERPINE2 PRSS23 GARNL3 CD9 RAB3IL1 PLOD2 ENO2 LRIG1 MLPH ZC3H10 PCSK5 ADAMTS9 DTNB MAML3 SYNDIG1 ADAMTS14 LMO7 EMB ADORA1 CD99L2 CA12 GPRC5B ZNF503 RARG PPARGC1B SYNE3 ANXA8 NDP CHRNB1 FSCN1 MVB12B BDKRB2 KLF9 SALL2 GNG7 BCL2L11 OTUB2 PAX8 AMIGO2 EGLN3 DNMT3A HLA-DOA GALNT18 ADAP2 AK5 NDNF COCH EGFL7 MX1 CCR7 CCDC78 NHSL3 PIAS2 NRGN TANC1 ADGRG2 F13A1 CST1 EPHB6 CASD1 BEND3 TUBA1A DGKI ICA1L ANXA5 LOXL1 CSGALNACT2 ERRFI1 SORCS2 GIMAP8 ASAP1 AFF3 HIP1 SDC2 DOCK10 SHANK3 ARNT2 RAB37 C3AR1 PTTG1IP ST8SIA4 SESN3 RIMS3 BANK1 PHLDA2 PTK2B RBM47 EHD3 RHBDL2 B4GALNT4 LIMK1 AP5B1 SBK3 MB PRLR IL1R1 PON2 SHISA3 ETS2 PLEKHG5 CXADR PCDH1 SERPINE1 LRRN1 MAOA SLC16A12 SOX21 SDC1 MAN1C1 CASP1 RHPN1 HIPK2 SLC30A10 DAB2IP RASSF9 TMEM74 VDR DTNA GLRX PKP2 LAPTM5 ST6GAL1 RNF144A SELL SPTBN2 EMP1 MAPRE3 KCNC4 EFHD1 SRGN SIM2 IRX5 BOC ADRA1B BEX2 KCNIP3 SACK1A DPP4 RAMP1 NTN4 GNG2 WWC1 HKDC1 TSPAN1 FBXL13 KREMEN1 EIF2B2 GRAMD4 RAPGEF3 STEAP2 ADGRB2 PTPRN2 PDE1C HOXC8 SIRPA KRT86 ID4 SPON2 CD74 MYORG MT1X PPP2R2C CREB3L2 IRX2 ARHGEF4 PANX2 NCS1 ATP6V0D2 WNT7B AGR2 DAAM1 ETNK2 GPRC5C ZDHHC23 COL16A1 SOBP CNTNAP3 ENTPD3 NCK2 FUZ SLC2A3 MPP1 ALDH1A3 CPNE7 CMKLR1 LRP4 SOX4 TSPOAP1 PRR5 PIK3AP1 F2R SIPA1L2 MAEL LDOC1 CDK20 COLGALT2 MAN1A1 PRRG4 CDCA4 ITGA1 C5orf46 IQSEC2 VNN1 PLPP2 CPVL ADAMTS12 MXRA8 TINAGL1 RRAGD PTPRF CHAC1 POLQ EPHB3 CAD TXNRD3 STMN3 PNMA1 B4GALNT3 ADAMTS6 CTSS PYGB SORBS2 TLR2 ISG20 SOCS3 RPH3AL NALF1 TNIK ODAPH ZNF703 BCHE ANGPTL4 HLA-DRA FGF14 ZBTB38 RAB3B SPNS2 EDNRA SCD ULK2 TTC39C CARD11 NDRG2 EPG5 NOG SLC1A3 ALDH5A1 PGK1 FN1 PITPNM3 TMPRSS2 MAP3K12 MALT1 ID3 TERT RAD50 SLITRK5 CACHD1 TGM2 NALCN RGCC SPRY2 SLAMF7 CXCL8 ADGRF4 SACK1H SLCO4A1 FBXO17 HCLS1 TNFRSF1B CD96 BAIAP2L1 DPYSL3 SEMA3A MYL6 ZNF521 PRTG ABLIM1 STK32A IL32 BCL11A MEF2C NUP210 MGAT4A ROBO1 TRIM24 FBXO2 IL1RN PGF FLNC ICAM2 JAG1 TFAP2C ACTR3C EPB41L1 MAOB CCDC3 WFDC3 SAA1 BMP8B TPBG GDF11 BNIP3 LRRK1 BMPER MMP1 ERCC6 LAMB1 HIC1 CCDC80 DYSF ESRP2 RAPH1 SCNN1A STRADB CTSH CARD16 F2RL1 SPOCK1 PCOLCE2 PALM KLC3 MAGED2 RASD1 MT1F BTG2 SMPDL3B SHANK2 DMTN PTGS2 PRSS16 PRNP NEDD4L PITPNC1 INSIG1 CAMSAP3 FSIP2 KIAA1549 PIEZO2 ARID5A NINL LGR5 SIX1 MYO1F TNS4 DPF3 SPTB HDAC9 GALC CALM1 DSP PTGFR PRKG1 TM4SF1 TMEM135 DUSP6 TBXAS1 RHBDF2 ARHGAP22 SLC9A3 GEM SLC38A2 CPT1C EPHX2 HEY1 CARMIL1 NR2F1 HLA-DRB5 SPOCK3 APBA2
